Paper: PMC2890300
Gene lists read by software from the paper's tables and supplementary files (Rummagene). Names were converted to human gene symbols, whatever the organism studied; row order is not kept.

Column: v1.xml-Table_1-Unnamed_0; v1.xml-Table_2-Unnamed_0; v1.xml-Table_3-Unnamed_0; v1.xml-Table_4-Unnamed_0
Genes (5): C2, C3, C4A, C5, C6
